Gene lists read by software from the paper's tables and supplementary files (Rummagene). Names were converted to human gene symbols, whatever the organism studied; row order is not kept.

Genes (300): BTN2A2, SEPTIN9, ZNF148, DCUN1D4, ZKSCAN1, ATXN10, AGO2, CEP192, TUT4, BANP, RBM39, PMS1, DDX55, ARHGAP35, DENND5A, SATB1, ASH1L, RHBDD1, SOX13, GCLM, MGA, POLI, ATP9A, ARHGAP5, MBOAT2, RPS5, ZEB1, AARS1, ZBTB44, RLF, EPHB4, CSGALNACT2, PCMTD1, ASAP1, SRSF4, UBQLN1, ZFYVE26, PDE8A, FAM120B, C2CD5, SHROOM2, NUP205, CCDC126, KIF20B, CDK8, TMOD3, MASTL, QSER1, UBP1, CDYL, ZFYVE27, SLC4A7, TRIM33, PLEKHA5, RANBP2, RNF13, SPECC1L, SNX13, NCEH1, TMEM50A, ZRANB2, FBXW4, TASOR, LNX2, USP25, CARNMT1, WDR20, DDX42, ZNF394, FUNDC1, EXOC6B, ERI3, MCTP2, GGNBP2, CDC42BPA, AMBRA1, PTK2, DIDO1, EEF1AKMT1, MTCL1, ZC3H7A, RPTOR, LARP4, DNAJC3, NRIP1, MAN1A2, CCDC66, STK3, TNS3, TMEM165, ASXL1, MIB1, SP3, CDK13, PPHLN1, MCCC1, VWA8, SLX4IP, RBBP5, MID1, CACUL1, DUSP16, CCT2, XPO1, ILKAP, RBM33, EDC3, USP3, NEK4, DNMT3B, NFATC3, SFMBT1, PHC3, MTUS1, LMBR1, ATP5F1C, CCSER2, ATF6, RAD18, NAXD, ACVR2A, SNX27, SMARCC1, LARGE1, KMT2C, AAGAB, RERE, TMEM181, TNPO3, ZMYM4, TMEM245, VAPA, COX10, PPARG, RANBP9, CPT1A, ZMYND8, NDUFA10, GOLPH3, SETD3, CEP43, NFAT5, DNAJC5, NF2, UBR3, NSUN2, LATS1, GDI2, DENND1A, MED13L, KIF15, UBE2G1, UBAC2, SPG11, GGA3, DAP3, RPRD1A, DENND5B, PRKAR1B, SLCO3A1, GAS2, RIC8B, STT3B, LRP6, UQCC1, STXBP5, COG2, AEBP2, DDX17, P4HB, RHOBTB3, DOCK1, EIF3B, ETS1, RSRC1, GLS, RNF216, UBAP2, ME1, BIRC6, ZNF81, ALDH3A2, DDX6, BBX, ARHGAP32, CPSF6, HIBADH, CHD7, FOXP1, ZFHX3, FOXN2, KMT2E, LRP5, PDHX, VRK1, TRAF5, ASCC3, SPATA6, BRWD1, FCHO2, SUSD1, FARSA, KIAA1328, CCDC91, KIAA1958, LDLRAD3, NIPBL, KREMEN1, SUCO, VMP1, CDH1, SBF2, BDP1, PTP4A2, AMD1, PLEKHM3, SUN1, CPNE1, TNFRSF21, CUX1, TMEM41B, NDUFS1, SRPK2, SKA3, YME1L1, MELK, CCDC134, RNF38, FNBP4, ZNRF3, MAP3K4, TMCO1, NAB1, NPEPPS, IPO11, LMTK2, CPD, APPL1, ABHD2, R3HDM1, PAFAH1B2, MESD, SLC9D1, HP1BP3, SLC38A1, TBCD, GON4L, UBA2, SP140L, N4BP2L2, CGNL1, CHD9, MLH3, ZNF124, BTBD7, MGST2, CHD6, GALK2, TCF20, TRIM37, YTHDF1, KANSL1L, CDK11B, VAPB, GRHPR, HNRNPUL1, UBXN7, PPP4R1, ANKIB1, PTGR1, RRP7A, BMP2K, FANCB, TTC28, SRBD1, KLHL8, PUM1, AFG2A, FGGY, NEK10, WNK1, EXTL3, BACH1, FOCAD, UTRN, DTNB, STIP1, DTNBP1, SATB2, NFX1, RARS1, KDM4C, MACC1, PHIP, MFSD8, KDM4B, APAF1, DLG1, GPBP1, LNPEP
Column: 12943_2020_1268_MOESM13_ESM.xls-up_C_vs_N-Unnamed_12
Caption: from Shanghai Cloud-seq Biotech Co.Ltd. (Shanghai, China).The differentially expressed circRNAs were listed in Table **S5**  Additional file 13: Table S5. CircRNA-seq analysis of the differentially expressed circRNAs in GC tissue and corresponding nontumor tissue

Genes (187): LRP6, LMAN2L, PRDM2, MED13, SMC1A, GOLIM4, BACE2, SPEG, SOS2, TJP1, FAM228B, STK38, SNX5, FAT3, APBB2, USP54, TBCK, SETBP1, SRBD1, SLC60A2, IRF4, ANKRD13C, HUWE1, IL21R, RBM6, IBTK, MYO1E, PTPN22, DDX17, PDS5A, MAPK1, FUT8, WDR27, TMCC1, NSD2, NOD1, ATXN7, UGGT2, PICALM, HOOK3, SIPA1L3, WDPCP, ITGA7, UBAP2L, NDUFA10, PHF20L1, KLHL24, DIPK2A, HECTD1, USP9Y, ENGASE, SERPINE2, HEATR5A, PTGR1, ATG7, ATP9A, ARHGEF28, NPAS2, CTBP2, IQGAP1, MRS2, CRIM1, AK9, MAP3K5, HECTD4, PRRC2C, PTK2, RHBDD1, ACER2, DEF6, SLC22A3, EIF4ENIF1, SLC35D2, ST6GAL1, COBLL1, PHLDB2, LMBRD2, RNF19B, ZNF516, RUNX1T1, RAVER2, SLC37A3, NOM1, GLE1, CAPRIN1, PHKG1, KRABD5, SCMH1, MAPK9, RBBP8, MARK4, HPS5, ZNF783, NUCB1, CHSY1, OSBPL9, PPP4R3A, RBM25, TBCD, CTNNA1, DENND4A, PIP4K2A, CEMIP2, ELF2, SYNRG, ETS1, LMF1, HSDL2, MROH1, SFI1, NAA15, GALNT17, ZC3H14, PPP6R3, TBC1D14, ATP8B1, ZFY, CTBP1, OGDH, LIFR, ZC3H7B, PAPSS1, TULP4, PSEN1, UNC13B, CHD9, CDK8, CCDC9, EPS15, WLS, ESF1, DYNC1H1, SMAD2, AKAP13, BOC, NMRAL1, PLXNB1, NANS, EPB41L2, CGNL1, TASP1, DHX8, APP, DOCK1, GOLGA1, ADAM10, PRIM1, SCLT1, TBC1D22A, BIRC6, ZFYVE28, PTPRM, MAD1L1, PRSS12, TCF25, FTO, YPEL1, MAPK8, FCHO2, RB1CC1, ELMO1, DENND1B, PRR12, PITRM1, MVP, CEP85L, UBP1, VPS13A, CSNK1G3, ITGAL, PLPP1, EIF4G3, ICE2, ATOSA, ANKRD12, RIN2, SEC23IP, DHDDS, BPTF, QKI, HERC1, HPCAL1, DCAF7, VPS13D, CDK14, ATP8A1, PCM1
Column: 12943_2020_1268_MOESM13_ESM.xls-down_C_vs_N-Unnamed_12

Paper: PMC7654041
